Paper: PMC11135186
Source: Rummagene, which extracts columns of genes from supplementary tables. Genes are given as human symbols even where the study used another organism, and not in the table's order.

Column: biomedeng_v6i2e26332.nxml-Table_5-Region
Genes (5): BLOC1S3, CALR, CPO, LTF, RGN
